Source: Rummagene, which extracts columns of genes from supplementary tables. Genes are given as human symbols even where the study used another organism, and not in the table's order.

Genes (10): NEK6 PDGFRB G3BP1 FOXO1 CXCR5 TP53INP2 ABCF2 GPCPD1 CDCA3 ZEB1
Column: cancers-17-01613.nxml-Table_2-Downstream_Genes

Paper: PMC12110057
